Source: Rummagene, which extracts columns of genes from supplementary tables. Genes are given as human symbols even where the study used another organism, and not in the table's order.

Genes (15): BTG3, CD14, CYLD, DFFA, DIABLO, DNAJC3, EGR3, FASLG, HSPB1, IRF1, LGALS3, PIK3CA, PIK3CD, PMAIP1, TNFRSF1A
Column: BN2023-7017106.pdf-22-Risk_group

Paper: PMC10299887
